Gene lists read by software from the paper's tables and supplementary files (Rummagene). Names were converted to human gene symbols, whatever the organism studied; row order is not kept.

Genes (15): CP A2M TF APOA2 CLU SERPINA1 ORM1 HPX APOA1 TTR A1BG HBB APOB HP ORM2
Column: peerj-06-4730-s002.xlsx-Diff_regulated_proteins-Rashmi_et_al_2017_Plasma_proteomic_analysis_of_systemic_lupus_erythematosus_patients_using_liquid_chromatography_tandem_mass_spectrometry
Caption: both the quantitative analysis data among SLE patients and healthy controls were presented in **Table S2**  A complete list of differentially expressed significant proteins identified in the SLE Patients samples compared to healthy controls  Click here for additional data file

Paper: PMC5947061
